Paper: PMC7963337
Source: Rummagene, which extracts columns of genes from supplementary tables. Genes are given as human symbols even where the study used another organism, and not in the table's order.

Column: ACEL-20-e13323-s012.xlsx-sheet-Unnamed_2
Caption: rs6721003 (SCN7A, p = 0.0037), and rs2149954 (EBF1, p = 0.047), were replicated (Table **S11**)  Table S11  Click here for additional data file
Genes (50): SOX6, GRID2, BMP4, PIK3C3, MINPP1, HLA-DQA1, PAPPA2, EBF1, DIRAS2, TANC2, CADM2, ZNF19, HTT, GPR78, RDH5, RP1, KALRN, KCNK3, MAGI3, CEACAM16, MSMO1, OR2W3, SPRY2, CASP7, ANKRD46, LPA, HP, IL20RB, MBOAT1, REM2, GRIK2, OTUD3, CERS3, APOE, ASIC2, EYA1, CRISPLD1, TMPRSS5, NTN1, CSRNP3, EIF4E3, XXYLT1, RGS7, SCN7A, FOXO3, KIF13B, PFKM, LIMCH1, LDLR, SYT16
